Paper: PMC10985963
Source: Rummagene, which extracts columns of genes from supplementary tables. Genes are given as human symbols even where the study used another organism, and not in the table's order.

Column: 12967_2024_Article_5130.nxml-Table_2-Unnamed_3
Genes (10): ABCC9, ACTN1, AR, GLDC, KLHL40, MYLK, POT1, PRNP, RNF213, SHOC2
